Paper: PMC12487069
Gene lists read by software from the paper's tables and supplementary files (Rummagene). Names were converted to human gene symbols, whatever the organism studied; row order is not kept.

Column: 12920_2025_Article_2213.nxml-Table_2-Genes_classification
Genes (19): BARD1 BRCA2 BRIP1 CDH1 CHEK2 FGFR2 LSP1 MAP3K1 MUTYH NBN NF1 PALB2 PTEN RAD51C RAD51D RECQL STK11 TOX3 TP53
